Gene lists read by software from the paper's tables and supplementary files (Rummagene). Names were converted to human gene symbols, whatever the organism studied; row order is not kept.

Genes (749): AAAS, AAGAB, ABCD3, ABHD10, ABI1, ACBD3, ACOT9, ACTN4, ACTR1A, ADRM1, ADSL, AGPAT1, AK2, AKT2, ALCAM, ALG13, ANAPC11, ANAPC7, ANKRD13C, ANLN, AP1S2, AP2B1, APH1A, APLP2, APRT, ARHGDIA, ARL2, ARL6IP4, ARMC10, ARPC4-TTLL3, ASNS, ASPH, ASPM, ATF3, ATG4B, ATG5, ATP11C, ATP13A2, ATP13A3, ATP2A2, ATP5F1C, ATP5MF, ATPAF1, AURKA, AURKAIP1, AURKB, AZIN1, BABAM1, BACC1, BACH1, BAG6, BCAT1, BCL2L13, BCL7A, BCLAF1, BCOR, BDP1, BEX3, BIRC5, BLOC1S1, BLTP2, BMAL2, BOLA3, BRD2, BRD7, BRIP1, BTAF1, BTBD3, BTF3L4, BUD23, C18orf21, C1orf52, C5orf34, CAMLG, CAMTA1, CAPN7, CAST, CBFB, CBX2, CCAR1, CCNH, CCT7, CD164, CD46, CD47, CDC25A, CDC25C, CDC27, CDCA3, CDK1, CDK16, CDK2, CDK4, CDK5RAP3, CDKN1A, CDV3, CENPK, CENPN, CENPU, CENPV, CEP57, CFAP298, CHD4, CHID1, CIAO1, CIAO2A, CIBAR1, CIRBP, CKAP2, CLASP2, CLASRP, CLINT1, CLSTN1, CLTC, CMC2, CMPK1, CNIH1, CNN3, CNOT1, CNOT2, CNOT8, COPE, COPRS, COPS3, COPS6, COX16, CRIM1, CRYZ, CSE1L, CSNK1D, CTNNA1, CTNNB1, CTPS1, CWF19L1, CXADR, CYFIP2, DAP3, DARS2, DAZAP1, DCP2, DCTN2, DCTN3, DDRGK1, DDX17, DDX39A, DDX39B, DDX3X, DDX50, DENND4C, DEPDC1, DHFR, DHRS7, DICER1, DKC1, DLD, DMD, DMKN, DMTF1, DNAH14, DNAJC1, DNAJC10, DNAJC9, DNM2, DPCD, DPH3, DUS1L, DUSP11, DUSP12, DYNC1I2, DYNC1LI2, DZIP1, E2F6, EBPL, EDF1, EEF1B2, EGLN1, EIF1, EIF2S2, EIF3K, EIF4A2, EIF4E2, EIF4G1, EIF4G2, EIF4G3, EIF6, ELAC2, EMC8, EML4, ENAH, EPB41L3, ERCC8, ERGIC2, ERI3, ESYT2, EXO1, EXOC3, EXOSC1, EXOSC2, EXOSC7, EYA4, EZH2, FAM133B, FAM204A, FAM219B, FASTKD4, FBXO22, FBXW5, FDPS, FERMT2, FEZ2, FGFR2, FIS1, FKBP10, FKBP4, FLNA, FN1, FOXK2, FOXM1, FTL, FXR1, FXYD5, G2E3, GABARAPL2, GART, GCN1, GDI2, GEMIN2, GEMIN7, GLA, GLRX3, GLS, GMFB, GNL3, GNPDA1, GOLGA3, GOLGA4, GOLM2, GOSR1, GPATCH2L, GPBP1, GRAMD1A, GSTO1, GTF3C3, GUK1, H2AX, H2AZ2, HACD3, HAUS1, HBS1L, HDGFL2, HDGFL3, HECTD1, HGS, HIBCH, HIKESHI, HLA-B, HMGCR, HMGN3, HMGXB3, HNRNPA2B1, HNRNPAB, HNRNPC, HNRNPD, HNRNPH1, HNRNPM, HNRNPUL1, HOMER2, HSPA9, ICE2, ICMT, IFT25, IFT27, ILK, INO80E, INTS13, IPO11, ISCU, ISOC2, IST1, ITGAE, ITM2C, ITPK1, JMJD8, JTB, KAT7, KATNA1, KDM1A, KHDRBS1, KIF1B, KIF23, KIF2C, KLHL17, KLHL7, KTN1, KXD1, LAMP2, LARP4, LARP4B, LARS1, LBR, LGMN, LGR4, LIG1, LNPK, LONP2, LRPPRC, LSM1, LSM14A, LTAP1, LUC7L3, MACROH2A1, MAD2L1, MAGOH, MAN2C1, MAP2K1, MAP3K10, MAP3K7, MAP4K4, MAP7, MAP7D1, MAPKAPK5, MARK3, MAT2B, MATR3, MBD1, MBD2, MBIP, MCL1, MCM3, MCM4, MCM7, MCRIP1, MCRS1, MCUR1, MDM2, MELK, METAP1, MFF, MFN1, MGAT4B, MGST3, MIS12, MIS18BP1, MKI67, MLLT3, MLX, MND1, MORF4L2, MOV10, MPRIP, MRPL2, MRPL33, MRPL37, MRPL38, MRPL4, MRPL48, MRPL55, MRPS15, MRPS18B, MRPS18C, MRPS28, MTA1, MTCH1, MTDH, MTF2, MTIF2, MTRF1L, MXI1, MYH10, MYL6, NAP1L1, NAP1L4, NAPG, NASP, NBR1, NCAPG2, NDUFA10, NDUFA12, NDUFA2, NDUFAF2, NDUFB5, NDUFB6, NDUFB9, NDUFV1, NECTIN2, NEDD1, NEDD8, NEO1, NFE2L1, NGRN, NIPA2, NIPSNAP2, NME1, NME1-NME2, NME2, NOLC1, NONO, NOP53, NOP56, NOP58, NPLOC4, NPM3, NPTN, NT5C, NTMT1, NTPCR, NUB1, NUCB2, NUDCD2, NUF2, NUMA1, NUP155, NUP54, NUP88, OCIAD1, OCIAD2, ODR4, OGA, OGFRL1, ORC6, OSBPL8, OTULINL, PABPC4, PACC1, PACSIN2, PAF1, PAM, PAPOLA, PARD3, PARL, PARP6, PARPBP, PAXX, PCBP2, PCM1, PCMT1, PDCD10, PDCD2, PDCD5, PDCD6, PDK2, PDLIM5, PDXDC1, PEX14, PFDN2, PFDN5, PFKL, PFKM, PFN2, PIGF, PIGH, PIGP, PIGX, PIH1D1, PIP5K1A, PITPNB, PKM, PKP4, PLRG1, PNKD, PNPLA6, PNPO, POC5, POGK, POLB, POLG, POLR2G, POLRMT, POP4, PPHLN1, PPP1CC, PPP2R1B, PPP2R5D, PPP4C, PPP4R3A, PPP6R1, PPP6R3, PQBP1, PRC1, PRCC, PRELID3B, PRKRA, PRMT2, PRP4K, PRRC2A, PRRC2B, PSAT1, PSIP1, PSMA4, PSMA5, PSMA6, PSMC6, PSMD10, PSMD11, PSMD4, PSMD9, PSMG1, PTBP1, PTCD3, PTGES3, PTP4A2, PTPRA, PTS, PTTG1IP, PUM1, PVR, RAB11FIP2, RAB18, RAB22A, RAB3GAP2, RAB6A, RABGGTB, RACGAP1, RAD1, RAD51AP1, RADX, RAF1, RANBP2, RANBP3, RBBP7, RBFOX2, RBIS, RBM23, RBM27, RBM3, RBM39, RBM42, RBMX, RFC2, RHOT1, RHOT2, RHOU, RIF1, RLIG1, RMP64, RND3, RNF126, RNF167, RNF181, RNF2, RNF220, RNF8, RNGTT, RNH1, RO60, RPA2, RPL15, RPL17, RPL24, RPL30, RPL35A, RPL36, RPL41, RPL7L1, RPP30, RPS21, RPS24, RPUSD3, RTF2, RTN3, RWDD1, SAP30BP, SAT1, SBF1, SCYL1, SCYL2, SDHC, SDR39U1, SEC11A, SENP3, SERINC3, SETD3, SETD5, SETDB1, SF3B3, SF3B6, SFT2D1, SFXN1, SGO1, SHISA5, SIGMAR1, SIKE1, SKP2, SLC25A1, SLC25A3, SLC25A39, SLC35B1, SLC41A3, SLFN11, SLK, SLTM, SMARCA1, SMARCB1, SMARCD1, SMC1A, SMC4, SMG5, SMIM7, SNAP23, SNAPC5, SNAPIN, SNF8, SNRNP27, SNRPG, SNX5, SNX6, SNX7, SOD2, SPAG5, SPAG9, SPDL1, SPIRE1, SPRING1, SPTBN1, SRP19, SRSF1, SRSF11, SRSF5, SRSF7, SS18, STAG2, STARD3NL, STARD4, STK11, STK16, STK26, STRN4, STUB1, STX8, SUMO1, SUN1, SUPT4H1, SUPT5H, SYNCRIP, SYNGR2, TACC1, TAF8, TALDO1, TARBP1, TAX1BP1, TBCD, TCF3, TCOF1, TDG, TENT2, TES, TFAM, TFDP1, THRAP3, THUMPD3, THYN1, TIAL1, TIMM50, TIMM8B, TLE3, TLK2, TMBIM6, TMED10, TMED4, TMEM106C, TMEM126A, TMEM179B, TMEM181, TMEM259, TMEM263, TMEM50A, TMEM59, TMEM64, TMPO, TMTC3, TNFRSF10B, TOMM6, TOP2B, TOPBP1, TOR1AIP2, TPD52L1, TPRKB, TPX2, TRA2B, TRAPPC3, TRIM27, TRIM28, TRIP12, TRIP6, TRMT112, TRMU, TSPYL2, TSR1, TUSC3, TXLNA, TXLNG, TXNL4A, TXNRD1, U2AF1, U2AF2, U2SURP, UAP1, UBA2, UBAP2L, UBC, UBE2D2, UBE2J2, UBE2N, UBE2T, UBE3C, UBL7, UBQLN1, UBR7, UBTF, UBXN6, UCHL1, UCHL5, UFC1, UFD1, UFM1, UHRF2, UQCR10, URI1, USF2, USP10, USP33, USP48, UXS1, UXT, VAMP7, VARS1, VCF1, VKORC1, VTI1B, WAC, WDR11, WDR46, WLS, XPOT, YBX3, YDJC, YKT6, YME1L1, YTHDF2, ZC3H11A, ZC3H14, ZC3HAV1, ZFAND1, ZNF207, ZNF227, ZNF317, ZNF711, ZNRD2, ZRANB2
Column: elife-33178-supp5.xlsx-Majiq_ICE1_vs_NT-Gene_Name
Caption: to undergo of splicing changes upon ICE1 depletion by either algorithm, using permissive cutoffs (**Supplementary file 5**)  Differential splicing analysis of HEK-293 cells treated with siICE1 and siNT (xlsx)

Genes (748): AAAS, AAGAB, ABCD3, ABHD10, ABI1, ACBD3, ACOT9, ACTN4, ACTR1A, ADRM1, ADSL, AGPAT1, AK2, AKT2, ALCAM, ALG13, ANAPC11, ANAPC7, ANKRD13C, ANLN, AP1S2, AP2B1, APH1A, APLP2, APRT, ARHGDIA, ARL2, ARL6IP4, ARMC10, ARPC4-TTLL3, ASNS, ASPH, ASPM, ATF3, ATG4B, ATG5, ATP11C, ATP13A2, ATP13A3, ATP2A2, ATP5F1C, ATP5MF, ATPAF1, AURKA, AURKAIP1, AURKB, AZIN1, BABAM1, BACC1, BACH1, BAG6, BCAT1, BCL2L13, BCL7A, BCLAF1, BCOR, BDP1, BEX3, BIRC5, BLOC1S1, BLTP2, BMAL2, BOLA3, BRD2, BRD7, BRIP1, BTAF1, BTBD3, BTF3L4, BUD23, C18orf21, C1orf52, C5orf34, CAMLG, CAMTA1, CAPN7, CAST, CBFB, CBX2, CCAR1, CCNH, CCT7, CD164, CD46, CD47, CDC25A, CDC25C, CDC27, CDCA3, CDK1, CDK16, CDK2, CDK4, CDK5RAP3, CDKN1A, CDV3, CENPK, CENPN, CENPU, CENPV, CEP57, CFAP298, CFAP298-TCP10L, CHD4, CHID1, CIAO1, CIAO2A, CIBAR1, CIRBP, CKAP2, CLASP2, CLASRP, CLINT1, CLSTN1, CLTC, CMC2, CMPK1, CNIH1, CNN3, CNOT1, CNOT2, CNOT8, COPE, COPRS, COPS3, COPS6, COX16, CRIM1, CRYZ, CSE1L, CSNK1D, CTNNA1, CTNNB1, CTPS1, CWF19L1, CXADR, CYFIP2, DAP3, DARS2, DAZAP1, DCP2, DCTN2, DCTN3, DDRGK1, DDX17, DDX39A, DDX39B, DDX3X, DDX50, DENND4C, DEPDC1, DHFR, DHRS7, DICER1, DKC1, DLD, DMD, DMKN, DMTF1, DNAH14, DNAJC1, DNAJC10, DNAJC9, DNM2, DPCD, DPH3, DUS1L, DUSP11, DUSP12, DYNC1I2, DYNC1LI2, DZIP1, E2F6, EBPL, EDF1, EEF1B2, EGLN1, EIF1, EIF2S2, EIF3K, EIF4A2, EIF4E2, EIF4G1, EIF4G2, EIF4G3, EIF6, ELAC2, EMC8, EML4, ENAH, EPB41L3, ERCC8, ERGIC2, ERI3, ESYT2, EXO1, EXOC3, EXOSC1, EXOSC2, EXOSC7, EYA4, EZH2, FAM133B, FAM204A, FAM219B, FASTKD4, FBXO22, FBXW5, FDPS, FERMT2, FEZ2, FGFR2, FIS1, FKBP10, FKBP4, FLNA, FN1, FOXK2, FOXM1, FTL, FXR1, FXYD5, G2E3, GABARAPL2, GART, GCN1, GDI2, GEMIN2, GEMIN7, GLA, GLRX3, GLS, GMFB, GNL3, GNPDA1, GOLGA3, GOLGA4, GOLM2, GOSR1, GPATCH2L, GPBP1, GRAMD1A, GSTO1, GTF3C3, GUK1, H2AX, H2AZ2, HACD3, HAUS1, HBS1L, HDGFL2, HDGFL3, HECTD1, HGS, HIBCH, HIKESHI, HLA-B, HMGCR, HMGN3, HMGXB3, HNRNPA2B1, HNRNPAB, HNRNPC, HNRNPD, HNRNPH1, HNRNPM, HNRNPUL1, HOMER2, HSPA9, ICE2, ICMT, IFT25, IFT27, ILK, INO80E, INTS13, IPO11, ISCU, ISOC2, IST1, ITGAE, ITM2C, ITPK1, JMJD8, JTB, KAT7, KATNA1, KDM1A, KHDRBS1, KIF1B, KIF23, KIF2C, KLHL17, KLHL7, KTN1, KXD1, LAMP2, LARP4, LARP4B, LARS1, LBR, LGMN, LGR4, LIG1, LNPK, LONP2, LRPPRC, LSM1, LSM14A, LTAP1, LUC7L3, MACROH2A1, MAD2L1, MAGOH, MAN2C1, MAP2K1, MAP3K10, MAP3K7, MAP4K4, MAP7, MAP7D1, MAPKAPK5, MARK3, MAT2B, MATR3, MBD1, MBD2, MBIP, MCL1, MCM3, MCM4, MCM7, MCRIP1, MCRS1, MCUR1, MDM2, MELK, METAP1, MFF, MFN1, MGAT4B, MGST3, MIS12, MIS18BP1, MKI67, MLLT3, MLX, MND1, MORF4L2, MOV10, MPRIP, MRPL2, MRPL33, MRPL37, MRPL38, MRPL4, MRPL48, MRPL55, MRPS15, MRPS18B, MRPS18C, MRPS28, MTA1, MTCH1, MTDH, MTF2, MTIF2, MTRF1L, MXI1, MYH10, MYL6, NAP1L1, NAP1L4, NAPG, NASP, NBR1, NCAPG2, NDUFA10, NDUFA12, NDUFA2, NDUFAF2, NDUFB5, NDUFB6, NDUFB9, NDUFV1, NECTIN2, NEDD1, NEDD8, NEO1, NFE2L1, NGRN, NIPA2, NIPSNAP2, NME1, NME1-NME2, NME2, NOLC1, NONO, NOP53, NOP56, NOP58, NPLOC4, NPM3, NPTN, NT5C, NTMT1, NTPCR, NUB1, NUCB2, NUDCD2, NUF2, NUMA1, NUP155, NUP54, NUP88, OCIAD1, OCIAD2, ODR4, OGA, OGFRL1, ORC6, OSBPL8, OTULINL, PABPC4, PACC1, PACSIN2, PAF1, PAM, PAPOLA, PARD3, PARL, PARP6, PARPBP, PAXX, PCBP2, PCM1, PCMT1, PDCD10, PDCD2, PDCD5, PDCD6, PDK2, PDLIM5, PDXDC1, PEX14, PFDN2, PFDN5, PFKL, PFKM, PFN2, PIGF, PIGH, PIGP, PIGX, PIH1D1, PIP5K1A, PITPNB, PKM, PKP4, PLRG1, PNKD, PNPLA6, PNPO, POC5, POGK, POLB, POLG, POLR2G, POLRMT, POP4, PPHLN1, PPP1CC, PPP2R1B, PPP2R5D, PPP4C, PPP4R3A, PPP6R1, PPP6R3, PQBP1, PRC1, PRCC, PRELID3B, PRKRA, PRMT2, PRP4K, PRRC2A, PSAT1, PSIP1, PSMA4, PSMA5, PSMA6, PSMC6, PSMD10, PSMD11, PSMD4, PSMD9, PSMG1, PTBP1, PTCD3, PTGES3, PTP4A2, PTPRA, PTS, PTTG1IP, PUM1, PVR, RAB11FIP2, RAB18, RAB22A, RAB3GAP2, RAB6A, RABGGTB, RACGAP1, RAD1, RAD51AP1, RADX, RAF1, RANBP2, RANBP3, RBBP7, RBFOX2, RBIS, RBM23, RBM27, RBM3, RBM39, RBM42, RBMX, RFC2, RHOT1, RHOT2, RHOU, RIF1, RLIG1, RMP64, RND3, RNF126, RNF167, RNF181, RNF2, RNF220, RNF8, RNGTT, RNH1, RO60, RPA2, RPL15, RPL17, RPL24, RPL30, RPL35A, RPL36, RPL41, RPL7L1, RPP30, RPS21, RPS24, RPUSD3, RTF2, RTN3, RWDD1, SAP30BP, SAT1, SBF1, SCYL1, SCYL2, SDHC, SDR39U1, SEC11A, SENP3, SERINC3, SETD3, SETD5, SETDB1, SF3B3, SF3B6, SFT2D1, SFXN1, SGO1, SHISA5, SIGMAR1, SIKE1, SKP2, SLC25A1, SLC25A3, SLC25A39, SLC35B1, SLC41A3, SLFN11, SLK, SLTM, SMARCA1, SMARCB1, SMARCD1, SMC1A, SMC4, SMG5, SMIM7, SNAP23, SNAPC5, SNAPIN, SNF8, SNRNP27, SNRPG, SNX5, SNX6, SNX7, SPAG5, SPAG9, SPDL1, SPIRE1, SPRING1, SPTBN1, SRP19, SRSF1, SRSF11, SRSF5, SRSF7, SS18, STAG2, STARD3NL, STARD4, STK11, STK16, STK26, STRN4, STUB1, STX8, SUMO1, SUN1, SUPT4H1, SUPT5H, SYNCRIP, SYNGR2, TACC1, TAF8, TALDO1, TARBP1, TAX1BP1, TBCD, TCF3, TCOF1, TDG, TENT2, TES, TFAM, TFDP1, THRAP3, THUMPD3, THYN1, TIAL1, TIMM50, TIMM8B, TLE3, TLK2, TMBIM6, TMED10, TMED4, TMEM106C, TMEM126A, TMEM179B, TMEM181, TMEM259, TMEM263, TMEM50A, TMEM59, TMEM64, TMPO, TMTC3, TNFRSF10B, TOMM6, TOP2B, TOPBP1, TOR1AIP2, TPD52L1, TPRKB, TPX2, TRA2B, TRAPPC3, TRIM27, TRIM28, TRIP12, TRIP6, TRMT112, TRMU, TSPYL2, TSR1, TUSC3, TXLNA, TXLNG, TXNL4A, TXNRD1, U2AF1, U2AF2, U2SURP, UAP1, UBA2, UBAP2L, UBC, UBE2D2, UBE2J2, UBE2N, UBE2T, UBE3C, UBL7, UBQLN1, UBR7, UBTF, UBXN6, UCHL1, UCHL5, UFC1, UFD1, UFM1, UHRF2, UQCR10, URI1, USF2, USP10, USP33, USP48, UXS1, UXT, VAMP7, VARS1, VCF1, VKORC1, VTI1B, WAC, WDR11, WDR46, WLS, XPOT, YBX3, YDJC, YKT6, YME1L1, YTHDF2, ZC3H11A, ZC3H14, ZC3HAV1, ZFAND1, ZNF207, ZNF227, ZNF317, ZNF711, ZNRD2, ZRANB2
Column: elife-33178-supp5.xlsx-Majiq_ICE1_vs_NT-Gene_ID

Genes (70): ADAMTS16, AMOT, APOBEC3H, APRT, ARHGAP15, ASB12, ATP6V1G3, BCAM, C9, CD300LD, CDR2L, CENPO, CFC1B, CHCHD7, CUEDC2, DNAJC19, EPHA3, FAM151A, FUT7, GAR1, GPR137B, H1-2, HOXA7, IDI2, IFT81, KLHDC10, KLHDC8A, KLHL14, KRT79, LASP1, LOXL4, LSM10, MAOB, MASP2, MGAM, MYH15, NAV1, NECTIN2, NLRX1, NUAK2, NUP37, P2RY8, P4HA3, PALMD, PARP2, PDZD7, PPP1R15B, PRAF2, PSMB5, PTPN4, RDH10, RIGI, SIM2, SLC12A4, SLC25A52, SMG1, SMPDL3B, SMTNL1, SP7, STOX1, SUGP1, TCF7, TPRN, ULBP1, UPP2, VHLL, VN1R1, WDR74, ZKSCAN3, ZNF493
Column: elife-33178-supp1.xlsx-Haystack-SYMBOL
Caption: siRNAs targeting ~21,000 human genes with three independent siRNAs per gene (Figure 1C and **Supplementary File 1**)  Results of whole-genome siRNA screen (xlsx)

Genes (206): ACIN1, ALYREF, AQR, ARGLU1, BCAS2, BUB3, BUD13, BUD31, C9orf78, CACTIN, CCAR1, CCDC12, CD2BP2, CDC40, CDC5L, CDK10, CDK11A, CHERP, CRNKL1, CTNNBL1, CWC15, CWC22, CWC27, DDX17, DDX23, DDX39B, DDX41, DDX42, DDX46, DDX5, DHX15, DHX16, DHX35, DHX38, DHX57, DHX8, DNAJC8, EFTUD2, EIF4A3, ESS2, FAM32A, FAM50A, FAM50B, FRA10AC1, FRG1, FUS, GPATCH1, GPKOW, HNRNPA0, HNRNPA1, HNRNPA2B1, HNRNPA3, HNRNPAB, HNRNPC, HNRNPD, HNRNPF, HNRNPH1, HNRNPH2, HNRNPH3, HNRNPK, HNRNPM, HNRNPR, HNRNPU, HNRNPUL1, HSPA1A, HSPA8, HSPB1, HTATSF1, IK, ISY1, JUP, KIN, LSM2, LSM3, LSM4, LSM5, LSM6, LSM7, LUC7L, MAGOH, MATR3, MFAP1, NAA38, NCBP3, NKAP, NOSIP, PCBP1, PCBP2, PHF5A, PLRG1, PNN, PPIE, PPIG, PPIH, PPIL1, PPIL2, PPIL3, PPWD1, PQBP1, PRCC, PRP4K, PRPF18, PRPF19, PRPF3, PRPF31, PRPF38A, PRPF4, PRPF40A, PRPF6, PRPF8, PTBP1, PTBP2, PUF60, RACK1, RALY, RBM10, RBM17, RBM22, RBM23, RBM25, RBM39, RBM4, RBM5, RBM8A, RBMX, RBMX2, RNF113A, RNPS1, SAP18, SART1, SDE2, SF1, SF3A1, SF3A2, SF3A3, SF3B1, SF3B2, SF3B3, SF3B4, SF3B5, SF3B6, SLU7, SMNDC1, SMU1, SNIP1, SNRNP200, SNRNP27, SNRNP40, SNRNP70, SNRPA, SNRPA1, SNRPB, SNRPB2, SNRPC, SNRPD1, SNRPD2, SNRPD3, SNRPE, SNRPF, SNRPG, SNU13, SNW1, SRPK1, SRPK2, SRRM1, SRRM2, SRSF1, SRSF10, SRSF2, SRSF3, SRSF4, SRSF5, SRSF6, SRSF7, SRSF9, STEEP1, SUGP1, SYF2, SYNCRIP, TCERG1, TFIP11, THOC1, THOC2, THOC3, THOC5, THOC7, THRAP3, TOE1, TRA2A, TRA2B, TRIR, TTC14, TXNL4A, U2AF1, U2AF2, U2SURP, UBL5, USP39, WBP11, WDR83, XAB2, YBX3, YJU2B, ZCCHC10, ZMAT2, ZNF830
Column: elife-33178-supp2.xlsx-Spliceosome_annotation-Symbol
Caption: expression, with particular over-representation of proteins from the PRP19-related, Sm, and U2 snRNP sub-complexes (**Supplementary file 2**)  Spliceosomal proteins among top hits in siRNA screen (xlsx)

Genes (130): APOBR, AQR, ARHGAP15, ARSB, BUD13, BUD31, CACTIN, CASC3, CDC40, CDIPT, CDK11B, CEBPA, CHGB, CIC, CLMN, CLPSL2, CNTF, CPSF4L, CSPP1, CWC15, CWC22, DCK, DCST1, DDX23, DDX3X, DDX41, DHDH, DHX15, DHX38, DHX8, EEPD1, EIF3D, EIF4A3, EMC7, FADS2, FKBP8, GALNT16, GNPDA1, GRIP1, HK3, HMOX2, HTR7, ICE1, IL13RA1, INTS3, INTS4, IPO13, ISY1, JAGN1, KCNA7, LGALS8, LSM2, MAGOH, MAGOHB, MAOB, MAP6D1, MASP2, MYH15, MYNN, NAV1, NCAPH2, NECTIN2, NINL, NLRX1, NMRAL1, NRAP, NUDT21, OR2A2, PIK3R3, PLRG1, PPP1R15B, PRODH2, PRPF18, PRPF31, PRPF38A, PRPF6, PSMB3, PSMB7, PSMC3, PSMD4, PUF60, RBM17, RBM22, RBM39, RBM8A, RND3, RNF39, RUVBL2, SAMTOR, SART1, SDE2, SGCA, SH2D6, SLC31A1, SLC47A1, SLU7, SMG1, SMG5, SMG6, SMG7, SMU1, SNIP1, SNRNP200, SNRNP70, SNRPA1, SNRPB, SNRPC, SNRPD2, SNRPD3, SNRPE, SNRPF, SNU13, SNW1, SRRM2, SRSF3, STOX1, TCF3, TDRD10, TFIP11, TMEM108, TMEM165, TMEM177, TRO, U2AF1, U2AF2, ULBP1, UPF1, USP39, USPL1, XAB2
Column: elife-33178-supp3.xls-NMD_FU_Results_By_Gene-Symbol; elife-33178-supp3.xls-NMD_FU_Results_By_Gene-Symbol_from_nomenclature_authority
Caption: Following the whole-genome screen, 135 genes were further interrogated with additional siRNAs (**Supplementary file 3**)  Results of secondary siRNA screen of selected genes from primary screen (xlsx)

Genes (20): ACIN1, AQR, CASC3, CWC22, DHX34, EIF4A3, MAGOH, NBAS, PNRC2, RBM8A, RNPS1, SMG1, SMG5, SMG6, SMG7, SMG8, SMG9, UPF1, UPF2, UPF3B
Column: elife-33178.nxml--Gene
Caption: hits (seed corrected Z-score >1.5, 76 genes) to pathway analysis using STRING (Figure 1D, **Table 1**)  Known NMD factors are enriched among top hits of siRNA screen.Whole-genome siRNA screen median seed corrected Z-scores. Wilcoxon test p-values, and rank Z-scores for selected genes known to be involved in NMD are shownUPF1UPF2UPF3BSMG1SMG5SMG6SMG7SMG8SMG9EIF4A3RBM8AMAGOHCASC3CWC22AQRACIN1RNPS1NBASPNRC2DHX34

Paper: PMC5896957
